Paper: PMC7607285
Gene lists read by software from the paper's tables and supplementary files (Rummagene). Names were converted to human gene symbols, whatever the organism studied; row order is not kept.

Column: 2727042.f1.docx-0-Cytokine
Caption: Supplementary Table 1: cytokine level of cerebral spinal fluid and serum in MS patients and control. Supplementary Table 2: feature score and Pearson correlation coefficient (r) values for serum and CSF cytokines in MS as compared to non-MS control. Supplementary Table 3: feature score and Pearson correlation coefficient (r) values for serum as compared to CSF cytokines in MS and non-MS control  Click here for additional data file
Genes (26): CCL11 CCL2 CCL27 CCL3 CCL4 CCL5 CCL7 CXCL1 CXCL10 HGF IL10 IL13 IL15 IL18 IL2 IL3 IL4 IL5 IL6 IL7 IL9 KITLG LIF MIF TNFSF10 VEGFA

Column: 2727042.f1.docx-1-Cerebral_spinal_fluid; 2727042.f1.docx-1-Unnamed_3; 2727042.f1.docx-2-Serum-cerebral_spinal_fluid_Controls; 2727042.f1.docx-2-Serum-cerebral_spinal_fluid_MS_patients
Genes (27): CCL11 CCL2 CCL27 CCL3 CCL4 CCL5 CCL7 CXCL1 CXCL10 CXCL9 HGF IL10 IL13 IL15 IL18 IL2 IL3 IL4 IL5 IL6 IL7 IL9 KITLG LIF MIF TNFSF10 VEGFA
